Paper: PMC12152651
Source: Rummagene, which extracts columns of genes from supplementary tables. Genes are given as human symbols even where the study used another organism, and not in the table's order.

Column: mmc1.docx-0-Gene
Genes (5): GAPDH, MMP1, COL1A1, TRAM2, VEGFA

Column: mmc1.docx-1-Gene
Genes (7): COL1A1, TNFSF11, GAPDH, SPP1, BGLAP, RUNX2, VEGFA
